Paper: PMC12622499
Gene lists read by software from the paper's tables and supplementary files (Rummagene). Names were converted to human gene symbols, whatever the organism studied; row order is not kept.

Column: ADVS-12-e00374-s001.pdf-0-Daycart_14_vs_Daycart_0
Genes (8): ACAN COL10A1 COL1A1 COL2A1 CXCL8 IL6 MMP13 PRG4

Column: ADVS-12-e00374-s001.pdf-1-Daysyn_3_vs_Daysyn_0
Genes (13): CD163 CD80 CD86 CDH11 COL1A1 COL4A1 CXCL8 IL6 MMP1 MMP9 MRC1 PRG4 PTPRC
